Paper: PMC11462240
Source: Rummagene, which extracts columns of genes from supplementary tables. Genes are given as human symbols even where the study used another organism, and not in the table's order.

Column: main.nxml-Table_2-Gene
Genes (19): NKX2-4 ALYREF TONSL ABR MATCAP2 SPAG6 DOLK COMMD8 INSIG1 COMMD5 NDUFAF8 CCDC137 AK8 SQLE CELSR3 SPTAN1 SPHK1 TEPSIN P3H4

Column: mmc1.docx-0-Gene_name
Genes (7): UAP1 ALYREF BAX BCL2 SRD5A1 TMBIM6 SQLE
